Source: Rummagene, which extracts columns of genes from supplementary tables. Genes are given as human symbols even where the study used another organism, and not in the table's order.

Genes (7): E2F7, COL11A1, CDK4, YIF1B, BDKRB2, GAPDH, ZNF415
Column: DataSheet1.DOCX-0-Gene
Caption: Click here for additional data file

Paper: PMC8685517
